Gene lists read by software from the paper's tables and supplementary files (Rummagene). Names were converted to human gene symbols, whatever the organism studied; row order is not kept.

Genes (8): GBP1, GBP2, GBP4, GBP5, GBP6, GTF2B, KYAT3, PKN2
Column: 12864_2015_1635_MOESM14_ESM.docx-0-Gene_Name; 12864_2015_1635_MOESM5_ESM.docx-0-Unnamed_0; 12864_2015_1635_MOESM6_ESM.docx-0-Unnamed_0; 12864_2015_1635_MOESM8_ESM.docx-0-Gene

Genes (5): GBP1, GBP2, GBP5, GBP6, PKN2
Column: 12864_2015_1635_MOESM15_ESM.docx-0-Gene_Name

Paper: PMC4446061
